Source: Rummagene, which extracts columns of genes from supplementary tables. Genes are given as human symbols even where the study used another organism, and not in the table's order.

Genes (58): AKT1, ALDH3A1, ANKRD13C, BCL2, BCL2L11, BMF, BRMS1, CAV1, CCL20, CCL5, CD44, CEACAM5, CEACAM6, CFB, CHEK2, CRYBA1, CX3CL1, CXCL10, DAPK2, DDIT3, E2F1, EIF2AK2, HLA-DMA, IKBKG, IL15, IRF1, IRF7, ITGA5, ITGB1, LTA, MAP3K7, MCL1, MMP2, MTOR, MX1, MYBBP1A, NFKB1, NOS2, NOTCH1, NTRK2, PDK4, PIK3CA, PIK3R3, PTK2, PTRH2, RSAD2, SIK1, SNAI2, SRC, STAT1, STAT2, STK11, TFDP1, TLE1, TLE5, TSC2, VCAM1, ZNF304
Column: Table_1.XLSX-Sheet1-Supplementary_Table_1_Summary_of_58_anoikis-related_genes

Paper: PMC11922952
